Source: Rummagene, which extracts columns of genes from supplementary tables. Genes are given as human symbols even where the study used another organism, and not in the table's order.

Genes (6): SH2B1 MC4R MSRA ADCY3 LY86 TFAP2B
Column: fendo-10-00230.nxml--Locus
Caption: six SNPs showed notable heterogeneity (P < 0.1) between the hyperuricemia and non-hyperuricemia groups (**Table 2**)  Association of six SNPs with SUALY86MC4RMSRAADCY3SH2B1TFAP2B

Genes (8): GRB14 BDNF DNM3 MAF LINGO2 MYL2 NT5C2 KCTD15
Column: Table_1.docx-0-Locus
Caption: of the remaining 41 SNPs in the hyperuricemia and non-hyperuricemia groups are presented in **Table S1**  Click here for additional data file

Genes (16): MTCH2 PAX5 FTO HECTD4 ZC3H4 IRS1 MAP2K5 ZNRF3 LYPLAL1 KCNQ1 SPRY2 POC5 TMEM18 MC4R ITIH4 NEGR1
Column: Table_1.docx-1-Locus
Caption: of the remaining 41 SNPs in the hyperuricemia and non-hyperuricemia groups are presented in **Table S1**  Click here for additional data file

Genes (6): NT5C2 ALDH2 INSIG2 NISCH CPEB4 ADAMTS9
Column: Table_1.docx-2-Locus
Caption: of the remaining 41 SNPs in the hyperuricemia and non-hyperuricemia groups are presented in **Table S1**  Click here for additional data file

Paper: PMC6474097
